Paper: PMC10850805
Gene lists read by software from the paper's tables and supplementary files (Rummagene). Names were converted to human gene symbols, whatever the organism studied; row order is not kept.

Column: MOL2-18-336.nxml-Table_2-Gene_symbol
Genes (14): MAP3K11 IMPDH1 P2RY6 GANAB PCSK9 BIRC2 HCRTR1 PTPN1 UGCG TNFRSF8 LTB4R2 EGLN1 LDHA ITGB1

Column: MOL2-18-336-s001.pdf-0-Gene
Genes (36): TUBB4B SYT15 ITGB1 RBM10 DHRSX SSR2 PTP4A1 PPIH CDK6 CFLAR CARM1 EGFR FARS2 ODR4 EARS2 PIK3CA ASH2L NRDC KRT18 SLC4A7 TYMS TIPARP ERBB2 KLF5 TMX2 TP63 SLC3A2 UBA6 PTBP1 HNRNPA1 HSD17B12 MBTPS1 PMS2 ERBB3 EXTL2 SLC2A1

Column: MOL2-18-336-s001.pdf-1-ZRANB2
Genes (44): CHMP1A BIRC2 NDUFS3 CYB5R4 H3C4 TYRO3 MARK2 KCNK7 ABCA4 TXNDC9 RAB35 NISCH PI4KB KCNJ9 ADAMTSL4 ELAVL1 ITGA3 GPX4 FASN ENDOG GRK2 CYP4F11 RIPK3 SLC29A2 LCN1 PDE12 KCNA10 SCGB2A1 MAP3K11 IMPDH1 SPNS1 CSF3 CNTNAP3B RNF31 INS PTAR1 ADAM11 PKN2 PPME1 PROCA1 SLC4A5 ARTN PAK2 BOLA3

Column: MOL2-18-336-s001.pdf-2-LTF
Genes (44): GUCA2A PCSK9 LDHA PTPN1 RPS6KB1 LDLR HTRA2 LIG1 P2RY6 UGCG ITM2B TDP2 GSTM3 OVGP1 MAP4K2 LTB4R2 SLC25A33 CHST8 LTBP3 NAGLU LMNA ABCB10 MANF SPINT1 H4C5 LGALS9 IGF1R SLC7A1 ADAMTS7 HCRTR1 TM2D1 EP300 FGF19 HNRNPUL2 AHCYL1 CDK8 SLC22A25 SLC25A1 RNF123 HAO2 EIF4H TAP1 RBM5 CYP2A13

Column: MOL2-18-336-s001.pdf-3-OGA
Genes (16): EGLN1 RPS6KA4 MTCH2 CCS MRGPRX3 GANAB SLC25A25 PRKACA ASIC1 GGTLC1 CDC25B RTN4IP1 RTN3 TAC4 CCL7 TNFRSF8

Column: MOL2-18-336-s001.pdf-4-Gene
Genes (9): ERBB3 IGF1R PIK3CA ERBB2 TUBB4B EGFR NDUFS3 TYMS CDK6

Column: MOL2-18-336-s001.pdf-5-Gene_name
Genes (5): TP53 CDKN2A PIK3CA NOTCH1 FAT1

Column: MOL2-18-336-s001.pdf-6-Gene
Genes (38): ITGB1 ERBB2 TIPARP AMY2A TUBA3D TUBA1C ERBB3 PKN2 NISCH TYMS KLF5 LGALS9 FCGR1A OR1D2 PPIA NRDC CDK6 MBTPS1 SLC4A7 HNRNPA1 UBA6 OR7A17 CFLAR SFTA2 PIK3CA FARS2 EARS2 LDHA EGFR CARM1 TP63 RBM10 TUBB4B OR7A10 SLC2A1 HSD17B12 PTBP1 OR4A47

Column: MOL2-18-336-s001.pdf-7-MARK2
Genes (44): TM2D1 INS SNAP29 CXADR TXNDC9 GPX4 RNF31 LMNA PAK2 ODR4 GRK2 TYRO3 OR4K1 KCNJ9 OR6C6 SLC4A5 PTP4A1 SLC3A2 PROCA1 H3C4 PTAR1 CSH2 PDE12 BOLA3 CD276 FASN ADAM11 SSR2 TMX2 OR4C46 RAB35 BIRC2 SPNS1 EXTL2 PPIH ITGA3 OR1E2 ZRANB2 OR4N2 ASH2L MAP3K11 UGCG PPME1 RNF123

Column: MOL2-18-336-s001.pdf-8-TRIM43
Genes (43): TDP2 HAO2 ENDOG PYGM CDC25B OR7G2 OR10A4 ELAVL1 IKBKG LTF FGF19 LDLR MAP4K2 RIPK3 GUCA2A AHCYL1 EP300 GSTM3 CDK8 KCNK7 CYB5R4 PI4KB PTPN1 RBM5 KCNA10 GGTLC1 CXCL2 CD151 HTRA2 MANF RCE1 OVGP1 NDUFS3 IGF1R SPINT1 PTP4A2 SLC7A1 SLC25A1 CHST8 OR4D9 NPB RTN4IP1 APH1A

Column: MOL2-18-336-s001.pdf-9-PDK2
Genes (14): TGFBR1 YWHAG MATN1 MAST1 P2RY6 SLC25A51 SCGB2A1 CHMP1A TRIM46 CXCL1 LIG1 SLC29A2 DERL1 MRGPRX3

Column: MOL2-18-336-s001.pdf-11-Gene
Genes (10): AMY2A PPIA UGCG PTPN1 BIRC2 APH1A LDHA MAP3K11 P2RY6 ITGB1
